Paper: PMC7464164 (part 4 of 4)
Source: Rummagene, which extracts columns of genes from supplementary tables. Genes are given as human symbols even where the study used another organism, and not in the table's order.

Column: jcm-09-02530-s001.xlsx-Table_S11-Unnamed_40
Caption: Click here for additional data file
Genes (11): AIRE, ATP6V1G2, ETV7, MAPT, MSN, PPP1R1B, PRICKLE3, TEAD1, TRPC1, UBE2D3, WNT3

Column: jcm-09-02530-s001.xlsx-Table_S11-Unnamed_41
Caption: Click here for additional data file
Genes (11): BCL10, DPYSL2, FASLG, IGF1, IGF2, LIFR, MAPK8, RAC2, RUNX1T1, WWP1, YWHAG

Column: jcm-09-02530-s001.xlsx-Table_S11-Unnamed_42
Caption: Click here for additional data file
Genes (10): AKT3, ATG12, CACNA1B, CCND2, LPIN1, MAPK9, NFATC4, SAE1, UNC5C, VAV3

Column: jcm-09-02530-s001.xlsx-Table_S11-Unnamed_43
Caption: Click here for additional data file
Genes (10): BMP2K, CAMK2D, EPHA8, GSK3A, LAMTOR3, MYC, PTEN, RASSF6, RNF43, SLC9A1

Column: jcm-09-02530-s001.xlsx-Table_S11-Unnamed_44
Caption: Click here for additional data file
Genes (8): DIAPH1, DUSP2, IGF1, MYC, PLXNC1, STAT3, TCF7L1, TEAD4

Column: jcm-09-02530-s001.xlsx-Table_S11-Unnamed_45
Caption: Click here for additional data file
Genes (8): ATF1, MAPKAPK2, MYC, PCGF6, PXN, RAC1, SQSTM1, WNT3

Column: jcm-09-02530-s001.xlsx-Table_S11-Unnamed_46
Caption: Click here for additional data file
Genes (6): CCND2, ETV1, MAX, MRAS, ROBO1, UBE2V1

Column: jcm-09-02530-s001.xlsx-Table_S11-Unnamed_47
Caption: Click here for additional data file
Genes (6): ARHGEF1, CAPN1, GRB2, IGF1, MAPK10, ROBO2

Column: jcm-09-02530-s001.xlsx-Table_S11-Unnamed_48
Caption: Click here for additional data file
Genes (6): HK1, MYC, PAK2, PBX3, PLA2G4A, WNT3

Column: jcm-09-02530-s001.xlsx-Table_S11-Unnamed_49
Caption: Click here for additional data file
Genes (6): EPHB6, MAPK8, PRCC, PRKCB, SDC2, SEPTIN3

Column: jcm-09-02530-s001.xlsx-Table_S11-Unnamed_50
Caption: Click here for additional data file
Genes (6): MAPK9, PAX5, PXN, RAC1, RAC2, TIMP3

Column: jcm-09-02530-s001.xlsx-Table_S11-Unnamed_51
Caption: Click here for additional data file
Genes (5): ATG5, CAMK2D, ITGB3, NFATC4, PPM1B

Column: jcm-09-02530-s001.xlsx-Table_S12-Unnamed_4
Caption: Click here for additional data file
Genes (14): ATXN2L, CAMK2G, EFNA5, EPHA4, FGF5, GAB1, INSR, MAP2K4, NLGN1, PPP2R1B, SPOP, TGFA, UBE2Z, VAC14

Column: jcm-09-02530-s001.xlsx-Table_S12-Unnamed_5
Caption: Click here for additional data file
Genes (18): ANAPC13, CAMK2G, CDH17, GAB1, INSR, MAP2K4, MOSMO, NR3C2, PTPRM, PUM2, RPS6KA3, SLC18A2, SORBS1, SOX17, TEAD2, TRAF5, VEGFA, WNT16

Column: jcm-09-02530-s001.xlsx-Table_S12-Unnamed_6
Caption: Click here for additional data file
Genes (19): ATP1A4, CADM1, CRB1, CREB1, CRTC2, EFNA5, FGF5, GAB1, MGRN1, PLCB1, POLK, PRKCE, PTPRM, RPS6KA3, RPS6KA5, TEK, UBE2H, WNT16, WNT3

Column: jcm-09-02530-s001.xlsx-Table_S12-Unnamed_7
Caption: Click here for additional data file
Genes (22): ACTB, ARRB2, CPT1A, CRTC2, CXCL12, ERBB3, FGF5, GNGT2, GRIN2A, HLA-DQB1, KAT2B, KCND3, LRP6, LTA, MAPK3, MID1, PLCB1, RPS6KA5, SMAD4, TGFA, WNT16, WNT3

Column: jcm-09-02530-s001.xlsx-Table_S12-Unnamed_8
Caption: Click here for additional data file
Genes (22): ACP1, CDON, CPT1A, E2F1, EPHA2, ERBB4, FGF5, GLG1, GRIA3, GSTM1, HLA-DQB1, IGF1, IL15, KMT2A, MAPK3, MAX, MDM2, POLK, RAB14, RORA, SFRP2, WNT3

Column: jcm-09-02530-s001.xlsx-Table_S12-Unnamed_9
Caption: Click here for additional data file
Genes (19): ACTB, CDC27, CFL2, DLG2, E2F1, GSK3B, HLA-F, INSR, LRP6, MAP3K7, MAPK3, MAPK9, PIK3CD, PLCB1, PPP1R3A, PPP3R2, PRPF19, PTPRJ, TGFA

Column: jcm-09-02530-s001.xlsx-Table_S12-Unnamed_10
Caption: Click here for additional data file
Genes (18): BMPR1B, CSNK1G1, CTLA4, EPHA2, FOSB, GSK3B, HLA-F, LRP6, MAP3K7, MAPK3, MAPK9, NHERF2, POLK, RELN, SCD5, SMAD4, TP53BP2, UBE2B

Column: jcm-09-02530-s001.xlsx-Table_S12-Unnamed_11
Caption: Click here for additional data file
Genes (21): ARRB1, ATXN1L, BMPR1B, CAMK2A, CLDN8, DUSP7, E2F3, LTA, MAPK3, MAPK9, MGRN1, NOTCH2, PBX1, PIK3R3, PLA2G12A, POLK, PRKAG3, PSEN1, SIAH1, SMAD4, SRGAP1

Column: jcm-09-02530-s001.xlsx-Table_S12-Unnamed_12
Caption: Click here for additional data file
Genes (20): AMOT, BAMBI, CDC27, CREB1, CSF1, E2F1, ERBB3, EREG, FZD3, GNAQ, MAPK3, NEGR1, PRKCA, PTCH1, RAP1A, SLC6A3, SMAD2, SMAD4, TGFA, YES1

Column: jcm-09-02530-s001.xlsx-Table_S12-Unnamed_13
Caption: Click here for additional data file
Genes (21): ACTB, ATP1B4, AXIN2, CACNA1C, E2F1, HERC3, HLA-DRB5, IRF1, MAP3K7, MAPK3, MAPKAPK3, NRG1, NTRK3, PORCN, PPP1R3B, PPP2CB, PUM1, RPS6KB1, SEMA4C, SPOPL, VEGFA

Column: jcm-09-02530-s001.xlsx-Table_S12-Unnamed_14
Caption: Click here for additional data file
Genes (20): ATG14, CAMKK2, CCND1, CREB1, ERBB4, FRAT1, FZD3, GNAQ, GSK3B, HLA-DRB1, IL15, IRAK3, MAPK3, MTOR, PPP1CC, SEMA7A, SFN, SIAH1, SMAD4, SNAI1

Column: jcm-09-02530-s001.xlsx-Table_S12-Unnamed_15
Caption: Click here for additional data file
Genes (17): ATP1B2, AXIN2, CNTNAP1, CUL3, E2F3, FZD3, GRIN3A, JUNB, MAP3K13, MAPK3, MAPK9, MTOR, NECTIN1, NKD1, PIK3CD, RPS6KB1, UBE2G1

Column: jcm-09-02530-s001.xlsx-Table_S12-Unnamed_16
Caption: Click here for additional data file
Genes (21): ATP1B1, AXIN2, BCL2L1, CANX, CREB1, CSF1, FGF2, FRAT1, GRIN2A, GSK3B, MAP3K14, MAP3K7, MTOR, PRKACB, SELL, SIRT1, TCF7L1, TGFA, TP73, UBE2E3, WWC1

Column: jcm-09-02530-s001.xlsx-Table_S12-Unnamed_17
Caption: Click here for additional data file
Genes (21): ARHGEF6, CCNE1, E2F3, ELK1, FBXW11, FGF2, FRAT1, FZD3, G6PC3, GRIA3, GSK3B, IGF1, MAPK9, NECTIN1, PIK3CD, PRKACB, RPS6KA3, SEMA4D, SORT1, WASF2, WWP1

Column: jcm-09-02530-s001.xlsx-Table_S12-Unnamed_18
Caption: Click here for additional data file
Genes (19): AXIN2, CD34, CSNK1G3, DLL4, DNM1L, E2F3, FGF2, FZD3, GRIN2D, GSK3B, PIK3CD, RALBP1, RAP1A, RHOA, RND1, STRADA, TAOK1, TXNRD1, UBE2D3

Column: jcm-09-02530-s001.xlsx-Table_S12-Unnamed_19
Caption: Click here for additional data file
Genes (22): ABL2, AHR, ANAPC1, AXIN2, CADM3, CALML5, CAMK2A, CCND1, CCNE1, CREB1, CTNNA1, E2F3, ELK1, G6PC3, IL18R1, NTN1, PRKACA, RPS6KA2, RPS6KA5, RPS6KB1, SP1, STK3

Column: jcm-09-02530-s001.xlsx-Table_S12-Unnamed_20
Caption: Click here for additional data file
Genes (20): CAMK2A, CCNE1, CDH3, CREB5, CRHR2, CSNK2A2, ELOB, FRAT1, GSK3B, IGF1, MTOR, NQO1, PIK3CD, PIK3R3, PTEN, RPS6KA2, RPS6KA4, STRADB, VEGFA, VLDLR

Column: jcm-09-02530-s001.xlsx-Table_S12-Unnamed_21
Caption: Click here for additional data file
Genes (20): ARRB2, GRIN2A, GSK3B, HLA-DRB5, ICAM1, IGF1, JAK1, MAP3K3, NLGN3, NRBF2, PIK3CD, PPP1CC, PPP2CB, PRKACA, RAC1, RAP1A, SEMA6D, SMAD2, STAT5B, UBE2F

Column: jcm-09-02530-s001.xlsx-Table_S12-Unnamed_22
Caption: Click here for additional data file
Genes (20): CASP10, CBY1, FBXW7, FGF18, GRIN3A, HLA-DRB1, LEP, MAP3K2, MPZL1, NCK2, NFATC3, NR4A1, PARD3, PIK3R3, PRKCA, RAC1, RAP1B, RASGRP3, RPS6KB1, SMAD2

Column: jcm-09-02530-s001.xlsx-Table_S12-Unnamed_23
Caption: Click here for additional data file
Genes (19): CREB3L1, DDB2, IL1R1, MTOR, NECTIN2, PDE8B, PIK3CD, PIK3R3, PVR, RAB10, RAPGEF2, RPS6KB1, RSPO4, SRGAP3, SYNGAP1, TBC1D4, TP73, UBE2W, ZNF274

Column: jcm-09-02530-s001.xlsx-Table_S12-Unnamed_24
Caption: Click here for additional data file
Genes (19): ADIPOR2, ANAPC1, CASP3, CTNND1, E2F2, FGF18, GRIN2D, ICOSLG, MAPK3, MEN1, MTOR, NRG3, PSEN1, PTCH1, PTPN11, SAV1, SP1, UBE2I, YWHAE

Column: jcm-09-02530-s001.xlsx-Table_S12-Unnamed_25
Caption: Click here for additional data file
Genes (18): BEAN1, CCND1, CREB5, CSNK2A1, ELK1, ICAM1, MAP3K7, PAK5, PIK3CD, PIK3R3, RB1, RIPK3, SMAD2, SOST, SP1, SSH2, TCF7L1, WWP2

Column: jcm-09-02530-s001.xlsx-Table_S12-Unnamed_26
Caption: Click here for additional data file
Genes (17): CTNNA1, CTNND2, EFNB1, ELK1, FRAT2, GFPT2, MAPK9, OCLN, PGAM5, PIK3CD, PRKN, PTPN11, RASGRF1, SHC1, SIRT1, TCF7L1, TRPC3

Column: jcm-09-02530-s001.xlsx-Table_S12-Unnamed_27
Caption: Click here for additional data file
Genes (16): ARHGDIA, CDC26, CREB5, CRHR1, CRK, CSF1, FGF1, FGF19, FRAT2, MAP3K14, NRXN1, PIK3R3, PPP3R2, PRKCA, SOCS3, TCF7L1

Column: jcm-09-02530-s001.xlsx-Table_S12-Unnamed_28
Caption: Click here for additional data file
Genes (18): ABL2, CAMK2A, ELAVL1, EREG, FAS, FGF1, FGF19, FZD4, GSTM4, ITGA6, NFATC3, OGA, PIK3CD, PRKCA, RAC1, RHOA, TBP, UBE2G2

Column: jcm-09-02530-s001.xlsx-Table_S12-Unnamed_29
Caption: Click here for additional data file
Genes (17): CALML5, CAMK2A, CBL, CLDN1, CTNNA1, FRAT2, FZD4, PPP2R2D, PRICKLE2, PRKCI, RHOA, SLC27A1, SOCS1, SOCS3, SRF, STK3, WIPI2

Column: jcm-09-02530-s001.xlsx-Table_S12-Unnamed_30
Caption: Click here for additional data file
Genes (16): CD28, CREB5, CUL3, ETS1, FGF1, FGF2, MAP3K8, NCK2, NFATC3, PPP1CC, PRKAA2, PTEN, RAP1B, SHC1, TXNRD2, VANGL1

Column: jcm-09-02530-s001.xlsx-Table_S12-Unnamed_31
Caption: Click here for additional data file
Genes (15): CACNA1C, CCND1, CD80, CREB3L1, CRK, CRTC3, EDN1, FGF1, FRAT2, FZD4, IL1R1, PPP2R5D, UBE2Q1, UNC5C, YWHAB

Column: jcm-09-02530-s001.xlsx-Table_S12-Unnamed_32
Caption: Click here for additional data file
Genes (14): ALCAM, BCL2L1, CCND1, CREB3L1, CUL2, NTRK2, PFKFB2, PIK3R3, PLA2G2D, PPP3R2, PRKAA1, RAP1A, SEMA3D, YWHAE

Column: jcm-09-02530-s001.xlsx-Table_S12-Unnamed_33
Caption: Click here for additional data file
Genes (14): ARID2, BCL2L1, EFNA4, ETS1, FLT4, NFASC, NGFR, NR4A1, PIK3R3, PRKACB, RAB11B, RHOA, TEAD1, UBE2D2

Column: jcm-09-02530-s001.xlsx-Table_S12-Unnamed_34
Caption: Click here for additional data file
Genes (13): CAMK2A, CCND1, CREB5, ELK1, FBXW11, ICAM1, JUP, NCOA1, PIK3R3, PTEN, RAP1B, SCD, VCAN

Column: jcm-09-02530-s001.xlsx-Table_S12-Unnamed_35
Caption: Click here for additional data file
Genes (13): CCND1, CDH15, FLT1, FZD4, IGF1, PPP2R2D, PRKAA2, RBBP5, REG4, SHC1, STAT5B, TRPC5, UBE2M

Column: jcm-09-02530-s001.xlsx-Table_S12-Unnamed_36
Caption: Click here for additional data file
Genes (12): CD6, CREB3L1, DDB2, FOSL1, MAP3K3, PIK3R3, PTPN11, RALBP1, RASGRP3, SHC1, WNT9B, YWHAZ

Column: jcm-09-02530-s001.xlsx-Table_S12-Unnamed_37
Caption: Click here for additional data file
Genes (13): BCL2L1, CCND1, DDB2, EFNA4, FBXW11, FGF18, HSD3B1, MADCAM1, PAK5, PRKAA1, SMARCD2, SOCS3, WNT9B

Column: jcm-09-02530-s001.xlsx-Table_S12-Unnamed_38
Caption: Click here for additional data file
Genes (11): CBL, DUSP4, HES5, NECTIN2, PARD3, PRKACA, PRKACB, RAC1, SHC1, TCF3, WNT9B

Column: jcm-09-02530-s001.xlsx-Table_S12-Unnamed_39
Caption: Click here for additional data file
Genes (11): CSNK2A2, DDB2, E2F2, EPHA1, MAP3K14, PIK3R3, PML, PTEN, RXRB, SPN, WNT9B

Column: jcm-09-02530-s001.xlsx-Table_S12-Unnamed_40
Caption: Click here for additional data file
Genes (11): ARRB1, CDC26, CREB3L1, DLG4, ITGAL, RAC1, RARB, RASGRP2, RB1, TRPC3, WNT9B

Column: jcm-09-02530-s001.xlsx-Table_S12-Unnamed_41
Caption: Click here for additional data file
Genes (9): DPYSL5, E2F2, FBXW11, FLT4, FOSL1, PRKCA, RASSF1, RB1, SRF

Column: jcm-09-02530-s001.xlsx-Table_S12-Unnamed_42
Caption: Click here for additional data file
Genes (8): CCND1, E2F2, GDF5, NFATC3, PARD3, PTPN11, RB1, WNT9B

Column: jcm-09-02530-s001.xlsx-Table_S12-Unnamed_43
Caption: Click here for additional data file
Genes (7): ILK, NF2, PLA1A, RASGRF1, RB1, TLN2, VANGL2

Column: jcm-09-02530-s001.xlsx-Table_S12-Unnamed_44
Caption: Click here for additional data file
Genes (6): FGF19, PAK5, PRKACA, PRKACB, SEMA4G, SOX2

Column: jcm-09-02530-s001.xlsx-Table_S13-Unnamed_5
Caption: Click here for additional data file
Genes (18): ACVR2B, ADCY1, ADCYAP1R1, CACNA1E, CASP3, CCNE1, EIF4EBP1, GNG2, PIP4K2C, PLXNB2, PPARD, PPARGC1A, RARA, RELA, RELN, SH2B3, SH3GL2, THRB

Column: jcm-09-02530-s001.xlsx-Table_S13-Unnamed_6
Caption: Click here for additional data file
Genes (21): ADCY1, ARFGEF2, CCND3, CCNE1, CREB3L2, FCER1G, FES, FGF6, GNG2, ITGAL, JMJD1C, KRAS, LYPLA1, PDE3A, PPARD, PTK2, RCAN2, RELA, RPS6KA1, SIRT1, TCF3

Column: jcm-09-02530-s001.xlsx-Table_S13-Unnamed_7
Caption: Click here for additional data file
Genes (22): AKT1, CCND3, CREB3L2, DGKE, DVL2, FGF6, GNAI2, H3-3B, KCNMA1, KRAS, MAP3K11, MAP3K7, PDE3A, PPARGC1A, PRKACG, PTPN11, RARA, RELA, ROCK2, SEMA4C, SIN3A, VPS26A

Column: jcm-09-02530-s001.xlsx-Table_S13-Unnamed_8
Caption: Click here for additional data file
Genes (24): AKT1, CCND3, CCNE1, CREB3L2, DVL2, EFNB3, FGF6, FGFR4, GPHN, HIF1A, KRAS, LPAR4, NCOA1, PIP5KL1, PRKACA, PRKACG, PTK2, PTPN11, RELA, REN, ROCK2, RPS6KA1, SIN3A, TGFBR1

Column: jcm-09-02530-s001.xlsx-Table_S13-Unnamed_9
Caption: Click here for additional data file
Genes (26): AKT1, CCNE1, CREB3L2, CSNK1A1L, DGKE, EREG, FGF6, FGFR4, FLT3LG, FXYD2, GNAI2, KRAS, PCGF3, PRKACA, PTK2, PTPN11, RELA, RIMS2, ROCK2, RPS6KA1, RUNX1T1, SIRT1, SLC38A1, SORT1, TNFRSF1A, VEGFD

Column: jcm-09-02530-s001.xlsx-Table_S13-Unnamed_10
Caption: Click here for additional data file
Genes (27): AKT1, ATF2, CALML4, CREB3L2, DAAM2, DVL3, EPHA8, FGFR4, FXYD2, GNAI2, KAT6A, KRAS, MAP3K7, MCU, MYD88, PAK5, PLD2, PPARGC1B, PRKACG, RHOA, ROCK2, RUNX1T1, SIRT1, SLC16A2, SMURF1, TCF7L2, VEGFD

Column: jcm-09-02530-s001.xlsx-Table_S13-Unnamed_11
Caption: Click here for additional data file
Genes (23): AKT1, APPL1, AR, ARF1, CACNA1S, CALML4, CAV2, CTNNBIP1, FLT3LG, FXYD2, GRIA2, HSPA1L, KRAS, LIMK1, PRKACG, PTK2, RPS6KB1, STAMBP, TCF3, TNFRSF1A, UNC5A, VEGFD, ZFP36L2

Column: jcm-09-02530-s001.xlsx-Table_S13-Unnamed_12
Caption: Click here for additional data file
Genes (26): ACVR2A, ADORA2A, AKT1, AVPR2, BRAF, CACNA1S, EYA1, FGFR4, GNAI2, HIF1A, ID3, KDR, PFN2, PRKAA1, PRKACA, PRKACG, PRKCA, RB1CC1, RBBP4, RGS9, RPS6KB1, SP1, TSPO, UNC5D, VPS37A, WNT5A

Column: jcm-09-02530-s001.xlsx-Table_S13-Unnamed_13
Caption: Click here for additional data file
Genes (30): ADORA2A, BCL2A1, BRAF, CALML4, CASP3, CAV1, CAV2, CBY1, CCNE2, CDK6, DVL3, KRAS, NFKB1, OGT, PLD2, PLPP1, PRKACA, PTK2, RAP1GAP, RHOA, ROCK2, RPS6KB1, SESN3, SLC6A1, SNAP25, STAM, TCF7L2, TGFBR1, VAC14, WIPF1

Column: jcm-09-02530-s001.xlsx-Table_S13-Unnamed_14
Caption: Click here for additional data file
Genes (26): ADCY5, AKT1, BRAF, CDKN2B, FFAR2, HAP1, KRAS, LIMK1, NFKB1, NR4A3, PFN2, PPP3R2, PRDM4, PRKAA1, PRKAA2, PRKACA, PSD2, PTK2, RHOA, SHC1, SUMO3, TCF7L2, TNFRSF1A, TSC1, VDAC2, VEGFD

Column: jcm-09-02530-s001.xlsx-Table_S13-Unnamed_15
Caption: Click here for additional data file
Genes (28): ACVR2A, ADCY5, ADCYAP1, AKT1, ARNT2, ATF2, BRAF, CALML4, CCL2, CHKA, CYFIP2, DRD2, ERG, GABARAPL2, GNAI2, KDR, KRAS, MAP3K3, PAK5, PLPP1, PPP3R2, PRKACG, RPS6KB1, SHC2, SMAP2, TGFBR1, TGFBR2, TNFRSF1A

Column: jcm-09-02530-s001.xlsx-Table_S13-Unnamed_16
Caption: Click here for additional data file
Genes (29): AKT1, ANGPT2, ATF1, ATF2, BRAF, CACNA1S, CALML4, CAV1, CREB5, CSNK1A1L, DIO2, DUSP16, EPHA4, IL15RA, LPAR3, NFKB1, PCLO, PDE3B, PDGFRB, PIK3CB, PKN2, PRKAA2, PRKCA, RAB22A, RPS6KB1, SLC38A2, SPATA13, TCF7L2, WNT5A

Column: jcm-09-02530-s001.xlsx-Table_S13-Unnamed_17
Caption: Click here for additional data file
Genes (29): ADCYAP1, ANGPT2, ARF1, ATF2, CDK14, CTNNA1, DVL3, ID2, KCNJ2, KRAS, MAP2K7, MED13, NFKB1, PIK3CB, PIK3R3, PLD2, PPP3R2, PRKAA1, PRKACA, PRKACG, PRKCA, RHOA, RLN1, SHC1, SLC18A2, SOS1, TSC1, VAV3, VDAC2

Column: jcm-09-02530-s001.xlsx-Table_S13-Unnamed_18
Caption: Click here for additional data file
Genes (25): ADCY5, AKT1, BRAF, CACNA1S, CALML4, FOXO1, GABRB2, GPCPD1, LIN54, NFKB1, PAK4, PAK5, PLD2, PPP3R2, PRKACA, PRKCA, RHOA, RNF43, SKIL, SLC27A4, SOS1, SP1, TCF7, TSC1, WASF2

Column: jcm-09-02530-s001.xlsx-Table_S13-Unnamed_19
Caption: Click here for additional data file
Genes (31): ADCY5, ADCY9, AKT1, AP2M1, ATP1B1, CEBPB, CLCA2, IQGAP2, ITGB4, JUP, KCNMB2, KDR, KRAS, LIMK1, MGST1, MMP13, MYD88, NFKB1, PARD6B, PLD2, PPARA, PRKAA1, PRKCA, RALGDS, SHC1, SHC2, SOS1, TBL1X, TCF7, WASF2, ZFHX3

Column: jcm-09-02530-s001.xlsx-Table_S13-Unnamed_20
Caption: Click here for additional data file
Genes (24): ADCY5, AFDN, AKT1, APPL1, ARF6, BTRC, CCL2, CSNK1A1, GAD1, ID2, MAP3K1, MLXIP, ONECUT1, PARD6B, PDGFRB, PIK3R3, PPP3R2, PRKACA, PRKD1, PRKG2, SHC1, SLC9A1, TCF7, VAV3

Column: jcm-09-02530-s001.xlsx-Table_S13-Unnamed_21
Caption: Click here for additional data file
Genes (25): ADCY5, AKT1, ATP1B1, BCL2A1, BCL2L11, BRAF, CAV2, CCNE2, FSHR, GSK3B, HIPK3, IFNG, KRAS, LPAR3, NFKB1, NOTUM, PCGF6, PDGFC, PIK3CB, PIK3R3, RHOA, RPS6KB1, SRC, TNC, WNT5A

Column: jcm-09-02530-s001.xlsx-Table_S13-Unnamed_22
Caption: Click here for additional data file
Genes (25): ARF6, CFTR, COL9A1, CREB5, GLS, GSK3B, HSPA1L, ITGB4, KDR, MAP2K7, NFYB, PAK5, PAX3, PCGF5, PDX1, PPP3R2, PRKAA2, RHOA, RUNX1, SOS1, SRC, TBC1D4, TGFBR1, TGFBR2, WNT5A

Column: jcm-09-02530-s001.xlsx-Table_S13-Unnamed_23
Caption: Click here for additional data file
Genes (26): ABL2, ADCY5, AFDN, ANGPT2, CDKN2B, DGKB, ETV6, EVL, FGF18, GSK3B, INHBB, MEF2C, NFATC3, NFKB1, NLK, PAK5, PIK3R3, PRKCA, RALB, SHC2, SLC12A5, SLC2A2, SOS1, TGFBR1, WASF2, WWP1

Column: jcm-09-02530-s001.xlsx-Table_S13-Unnamed_24
Caption: Click here for additional data file
Genes (22): ADCY5, ADCY9, AKT1, ARPC1A, ATF2, CHRM3, ESRRB, FOXO1, GSK3B, MEF2C, NFKB1, PAK2, PDGFRB, PIK3R3, PLA2G2A, PRKCA, RGS14, RHOA, SHC2, SLC44A5, TGFBR1, TSC1

Column: jcm-09-02530-s001.xlsx-Table_S13-Unnamed_25
Caption: Click here for additional data file
Genes (18): ACTR3, ADCYAP1, AFDN, ARHGDIA, CCNE2, CDKN2B, CREB5, CXXC4, FGF18, HSP90AA1, MAP3K20, NGEF, PIK3CB, RALGDS, SHC1, SIX4, SRC, WIPF1

Column: jcm-09-02530-s001.xlsx-Table_S13-Unnamed_26
Caption: Click here for additional data file
Genes (21): ADCY9, ARHGEF2, CAV1, CNR1, FGF9, FOXO1, GIT2, GSK3B, MAP2K7, MAP3K3, MECOM, NFKB1, PAK4, PDE4D, PIK3R3, SLC9A1, SOS1, SRGAP3, TCF7, TCF7L2, TRPM7

Column: jcm-09-02530-s001.xlsx-Table_S13-Unnamed_27
Caption: Click here for additional data file
Genes (20): CAMKK2, DGKB, FGF18, FOXO1, GRIA2, GSK3B, HSPA1L, LIFR, MAP2K7, MAPKAPK2, NFKB1, NRP1, PDGFC, PDGFRB, PRKCA, RHOA, SLC16A10, SOS1, TBPL1, TGFBR2

Column: jcm-09-02530-s001.xlsx-Table_S13-Unnamed_28
Caption: Click here for additional data file
Genes (18): ARF6, CCNE2, CREB5, CXCR4, IGFBP3, JUP, MAGI2, NCOA3, PDE3B, PIK3R3, RALGDS, RAP1B, SDC2, SNX6, SRC, TGFBR1, TGFBR2, VANGL1

Column: jcm-09-02530-s001.xlsx-Table_S13-Unnamed_29
Caption: Click here for additional data file
Genes (19): CHMP4C, COL4A2, CSNK1A1, ERG, FOXO1, IGFBP3, ITGA6, KDR, NFKB1, NOTCH2, PIK3CB, PIK3R3, PRKCA, REST, SH2B1, SHC2, SKAP2, TCF7, VAV3

Column: jcm-09-02530-s001.xlsx-Table_S13-Unnamed_30
Caption: Click here for additional data file
Genes (19): ADCY9, ARFGEF1, ATF2, BRAF, CCNT2, COL4A2, CREB5, EPHB4, FGF9, GSK3B, HIPK2, NFATC2, NFATC3, PDGFC, PDGFRB, PIK3R3, SRC, TGFBR2, VAV3

Column: jcm-09-02530-s001.xlsx-Table_S13-Unnamed_31
Caption: Click here for additional data file
Genes (16): ACVR1B, ADCY5, BRAF, DIAPH1, EREG, GSK3B, HIPK1, HMGA2, HSP90AA1, LDLRAP1, NFKB1, PAK4, PIK3CB, RALB, SRC, TCF7

Column: jcm-09-02530-s001.xlsx-Table_S13-Unnamed_32
Caption: Click here for additional data file
Genes (16): ADCY9, ARPC1A, FGF18, FGF5, FGF9, FLI1, GSK3B, ISL1, NFATC3, NLK, NRP1, PDGFC, PIK3CB, PPARA, SDC1, SOS1

Column: jcm-09-02530-s001.xlsx-Table_S13-Unnamed_33
Caption: Click here for additional data file
Genes (12): ADCY5, CDH1, DIAPH2, GSK3B, JUP, MAP3K1, NFATC2, NFATC3, PAK4, PDCD6IP, PIK3R3, PPM1A

Column: jcm-09-02530-s001.xlsx-Table_S13-Unnamed_34
Caption: Click here for additional data file
Genes (11): ATP1B1, DKK2, GSK3B, HOXA11, PDGFRB, PIK3CB, PIK3R3, PRKCA, SOS1, SPART, SRC

Column: jcm-09-02530-s001.xlsx-Table_S13-Unnamed_35
Caption: Click here for additional data file
Genes (12): BCL6, CAPZA1, DRD2, FBXW11, FOXO1, ITGA6, MAP3K3, NFATC3, RALGDS, SLC9A1, SRC, TLN1

Column: jcm-09-02530-s001.xlsx-Table_S13-Unnamed_36
Caption: Click here for additional data file
Genes (10): BRAF, CCNT1, DIAPH1, DRD2, EFNA1, MAPKAPK2, PIK3CB, PIK3R3, PSD3, RAP1B

Column: jcm-09-02530-s001.xlsx-Table_S13-Unnamed_37
Caption: Click here for additional data file
Genes (11): CREB5, FGF9, MAF, MEF2C, NFATC2, PDGFC, PIK3CB, RAB5B, SSH2, TGFBR2, VCL

Column: jcm-09-02530-s001.xlsx-Table_S13-Unnamed_38
Caption: Click here for additional data file
Genes (11): CHRM3, FOXO1, ITGA8, NEDD4, NFATC2, PDGFC, PIK3R3, RALGDS, STK3, TLN1, VDAC3

Column: jcm-09-02530-s001.xlsx-Table_S13-Unnamed_39
Caption: Click here for additional data file
Genes (11): ABL2, AFF1, ARF6, CREB5, EPHA7, ETS1, NFATC2, NFKB1, PAK2, PIK3R3, SRC

Column: jcm-09-02530-s001.xlsx-Table_S13-Unnamed_40
Caption: Click here for additional data file
Genes (10): CACNB2, CXCR4, FBXW11, FGF5, MLLT3, PDGFC, RAP1B, SEMA6D, THBS2, VDAC3

Column: jcm-09-02530-s001.xlsx-Table_S13-Unnamed_41
Caption: Click here for additional data file
Genes (9): EFNA1, ETS1, IST1, OXTR, PAK2, RUNX1, SRC, SSH2, TGFBR2

Column: jcm-09-02530-s001.xlsx-Table_S13-Unnamed_42
Caption: Click here for additional data file
Genes (6): ADCY9, FGF18, FGF5, RAB5B, RAP1B, VCL

Column: jcm-09-02530-s001.xlsx-Table_S13-Unnamed_43
Caption: Click here for additional data file
Genes (5): ETS1, GIT2, ITGA8, RPS6KA4, TLN1

Column: jcm-09-02530-s001.xlsx-Table_S13-Unnamed_44
Caption: Click here for additional data file
Genes (5): EFNA1, PAK2, PDGFRB, RALB, SRC
